Paper: PMC11383785
Source: Rummagene, which extracts columns of genes from supplementary tables. Genes are given as human symbols even where the study used another organism, and not in the table's order.

Column: fmed-11-1448654.nxml-TABLE_1-Population
Genes (9): ANP32D PPARA ERBB4 PIK3CD SENP1 EGLN1 COL4A3 ITGA6 EPAS1
